Gene lists read by software from the paper's tables and supplementary files (Rummagene). Names were converted to human gene symbols, whatever the organism studied; row order is not kept.

Genes (55): AADAT ABAT ACCS ACCSL AGXT AGXT2 ALAS1 ALAS2 AZIN1 BCAT1 BCAT2 CBS CSAD CTH DDC ETNPPL GAD1 GAD2 GADL1 GCAT GLDC GOT1 GOT1L1 GOT2 GPT GPT2 HDC KYAT1 KYAT3 KYNU MOCOS NFS1 OAT ODC1 PDXDC1 PHYKPL PLPBP PSAT1 PYGB PYGL PYGM SCLY SDS SDSL SEPSECS SGPL1 SHMT1 SHMT2 SPTLC1 SPTLC2 SPTLC3 SRR TAT THNSL1 THNSL2
Column: 1471-2105-10-273.nxml--Gene
Caption: The search identified 56 expressed genes coding for PLP-dependent proteins (Table **1**)  Inventory of the human genes that encode PLP-dependent enzymesGLDCSHMT1SHMT2GCATALAS1ALAS2SPTLC1(a)SPTLC2SPTLC3PYGLPYGMPYGBGOT1GOT1L1GOT2GPTGPT2TATCCBL1CCBL2OATABATAADATBCAT1BCAT2AGXT2AGXT2L1(b)AGXT2L2(b)AGXTPSAT1NFS1MOCOSKYNUGAD1GAD2ODC1HDCDDCGADL1CSADSGPL1CBSTHNSL1THNSL2(c)SDSSDSLCTHACCS(d)ACCSLSCLYSRRADC(e)AZIN1(e)SEPSECSPROSCPDXDC1

Paper: PMC2748086
